Paper: PMC3797045
Gene lists read by software from the paper's tables and supplementary files (Rummagene). Names were converted to human gene symbols, whatever the organism studied; row order is not kept.

Column: pone.0078105.nxml--Unnamed_7
Caption: for null lethality, localization, and percent likelihood of mitochondrial targeting (Table 4, 5, 6, **7**)  Yeast endoribonucleasesERN1LRRC4CDBR1ART 4TSEN34 LENG5TSEN2ELAC2CPSF2RPPH1 H1 RNANone Protein-onlyRMRP
Genes (6): LRRC4C ELAC2 CPSF2 ERN1 TSEN2 DBR1
